Gene lists read by software from the paper's tables and supplementary files (Rummagene). Names were converted to human gene symbols, whatever the organism studied; row order is not kept.

Genes (17): CCL11, CCL17, CCL2, CCL20, CCL22, CCL3, CCL4, CCL5, CXCL1, CXCL10, CXCL13, CXCL5, CXCL9, IL10, IL17A, IL27, IL6
Column: 41467_2025_57797_MOESM1_ESM.pdf-12-IL-23; 41467_2025_57797_MOESM4_ESM.xlsx-Sup_Figure_3B-Kidney_8h_pg_mL

Genes (11): CCL11, CCL2, CCL3, CCL4, CCL5, CXCL1, CXCL10, CXCL13, IL10, IL17A, IL27
Column: 41467_2025_57797_MOESM1_ESM.pdf-12-IL-23_1

Genes (10): CCL2, CCL3, CCL4, CCL5, CXCL1, CXCL10, CXCL13, CXCL9, IL10, IL6
Column: 41467_2025_57797_MOESM4_ESM.xlsx-Figure_2A-Unnamed_0

Genes (8): CCL2, CCL3, CCL4, CCL5, CXCL1, CXCL13, CXCL9, IL6
Column: 41467_2025_57797_MOESM4_ESM.xlsx-Figure_2A-Unnamed_11

Paper: PMC11914259
